Paper: PMC11684701
Source: Rummagene, which extracts columns of genes from supplementary tables. Genes are given as human symbols even where the study used another organism, and not in the table's order.

Column: pntd.0011866.s016.xlsx-S3_Table-Unnamed_1
Genes (331): ABCB7, ACSL5, ACTB, ACTG1, ADAR, ADORA2A, AKAP19, AKT1, ALAS2, ANKRD39, AP1S3, APEX1, APOL1, ARHGAP19, ARHGAP45, ASF1B, ASH1L, ATP13A3, ATP6AP2, ATP6V0B, AXIN2, B3GNT8, B4GALT3, BBS9, BSDC1, C3, CALCOCO2, CARD8, CARS1, CASP1, CASP10, CASP4, CASP5, CAVIN2, CCL3L3, CCL5, CCNDBP1, CD14, CD22, CD40, CD46, CEACAM3, CFP, CHI3L2, CIAO3, CLEC2D, CMKLR1, CNN2, COMMD4, CREM, CSF3, CSF3R, CTSD, CXCL2, CXCR1, DAAM2, DBNL, DCAKD, DCANP1, DEDD, DENND3, DHX29, DNAJB1, DNAJB9, DOK1, DOK3, DPH5, DRC9, DSE, DUSP6, DUSP8, EBAG9, EDEM2, EIF2A, EIF4A1, EMC2, EPS15L1, ERP29, ETS2, F13A1, FAM3A, FBXL4, FCGR3B, FGFR1OP2, FOSB, FOXP1, FUS, GANAB, GATAD2A, GGT5, GJB2, GLUL, GNAS, GNG11, GOLGA8A, GOLGB1, GPRASP1, GRAMD1A, GTPBP2, HAPLN3, HBB, HECTD4, HLA-A, HLA-DOB, HLA-DRA, HNMT, HNRNPC, HPCAL1, HSPA1L, HSPA8, HSPH1, IFIH1, IFNGR2, IKZF1, IKZF4, IL12B, IL15RA, IL18BP, IL1A, IL1R2, IL1RN, IL32, IL6, ILK, ING3, INHBA, INPPL1, INSR, INTS14, IRF9, ITCH, ITGB7, ITPR1, JAML, KDM4B, KDM6A, KIAA0040, KIAA0319L, KIF2A, KIR2DL4, KLF4, KMT5B, LAIR1, LITAF, LRATD2, LRRC25, LST1, MAGT1, MAN1B1, MAN2A2, MAN2C1, MAP3K7CL, MAP4K4, MAPK13, MB21D2, MBTPS1, MCFD2, MCM7, MCRIP1, MCTP2, MFSD2A, MLC1, MR1, MREG, MS4A2, MS4A7, MSL3, MT-ND6, MTHFD2, MTHFS, MTMR3, MYOF, MYOM2, N4BP2L2, NAB2, NACA, NAIP, NBPF15, NCALD, NDUFA10, NDUFV3, NEXN, NFKBIB, NFXL1, NKRF, NLN, NLRP1, NOP2, NPIPB3, NRBF2, NRCAM, NRGN, NSUN2, NT5DC2, NUCLEOLIN, NUP214, NUP50, NUPR1, OLFM4, OLR1, OSBPL2, P2RX5, PABPC1, PARP8, PDCD2, PDK3, PF4, PHF10, PI4KB, PIDD1, PIK3R5, PIP5K1A, PLD6, PLEC, PLEKHB2, PLIN2, PLXDC1, PLXDC2, PML, POLD4, PPBP, PPIG, PPP1R7, PPP4C, PRDM8, PRKAR1A, PRKAR2B, PRKCD, PRORP, PRPSAP2, PRR13, PSD3, PSME2, PTPRM, PUM1, QPCT, RAB5A, RABGAP1L, RAD50, RASGEF1B, RASGRP4, RBM17, RELA, REXO1, RGS1, RGS12, RIPOR2, RNF213, RNF41, RRP12, RSF1, RUSC2, RXRA, SCAF11, SCN1B, SEC31A, SEC61G, SEC62, SEPTIN6, SERPING1, SERPINH1, SFPQ, SH2D3C, SH3BGRL2, SH3TC1, SIK3, SIRT2, SKIL, SLC25A19, SLC26A11, SLC37A2, SLC38A10, SLC41A2, SLX4IP, SMAD3, SMARCD3, SNRPA1, SNX1, SPARC, SPINK1, SRD5A1, SRGAP2B, SRRM2, STAT5A, STX5, SUPT20H, SYNE2, SYNGAP1, TAP2, TBC1D14, TBC1D4, TBC1D7, TGFBI, TLR5, TMBIM6, TMEM164, TMEM165, TMEM222, TMEM229B, TMEM45A, TMEM51, TMEM63B, TNFRSF10C, TNIP1, TNIP2, TPT1, TRIM58, TRPM2, TSPAN14, TSPAN18, TUBB1, TYW1, UBE2L6, UBE2V2, UFD1, USP16, USP36, VAV1, VMP1, VPS13B, WBP1L, WDR11, XCL1, XKR8, XRN1, YWHAZ, ZBTB47, ZNF331, ZNF385C, ZNF518A, ZSWIM8
